Paper: PMC8618343
Gene lists read by software from the paper's tables and supplementary files (Rummagene). Names were converted to human gene symbols, whatever the organism studied; row order is not kept.

Column: toxins-13-00790.nxml--Symbol
Caption: 1.5-fold decrease and 11 spots showed a more than 1.5-fold increase in ZENlow samples (**Table 1**)  Protein name, description and fold-change (FC) values of their abundance in ZENlow pig sera (Z) at 7 and 21 days of exposure compared to controls (C). The list is organized by groups of proteins having similar functionsADIPOQRARRES2FETUBLEPRETNSERPINA12NAMPTM-CSFMIFTNFαBAFF/BLyS/TNFSF13BIL-1BIL-10IL-11IL-6CCL2/MCP-1CCL5/RANTESCXCL8/IL-8LIFOSMCRPEN-RAGE/S100A12LCN2MPOPTX3CTSDCTSLCTSSANGPT1ANGPT2ANGPTL2ANGPTL3PAPPATIMP-1TIMP-3CFDAGTSERPINE1DPP4/DPPIV/CD26FGRAGEVEGFESM1FGF2FGF-19GHHGFICAM-I/CD54
Genes (35): ADIPOQ, AGT, ANGPT1, ANGPT2, ANGPTL2, ANGPTL3, CFD, CRP, CTSD, CTSL, CTSS, ESM1, FETUB, FGF19, FGF2, HGF, IL10, IL11, IL6, LCN2, LEP, LIF, MIF, MPO, NAMPT, OSM, PAPPA, PTX3, RARRES2, RETN, SERPINA12, SERPINE1, TIMP1, TIMP3, VEGFA
